Paper: PMC7006292
Source: Rummagene, which extracts columns of genes from supplementary tables. Genes are given as human symbols even where the study used another organism, and not in the table's order.

Column: fgene-10-01410.nxml--Gene_symbol
Caption: by the reference methods for the top genes highlighted by NDC are shown in **Table 3**  The ranking order by reference methods for the top gene of six datasets highlighted by normalized differential correlation (NDC)PSAT1CCDC146MANEALGJB1EFSSCN9A
Genes (6): CCDC146 EFS GJB1 MANEAL PSAT1 SCN9A
